Gene lists read by software from the paper's tables and supplementary files (Rummagene). Names were converted to human gene symbols, whatever the organism studied; row order is not kept.

Genes (13): PIK3AP1, MTOR, TSC2, AKT2, PIK3R1, PIK3R5, PIK3CG, PIK3C2G, PIK3IP1, STAT1, JAK3, PIK3CA, PTEN
Column: v1.xml-Table_1-AnnotatedGenes

Paper: PMC3710532
